Paper: PMC3039671
Source: Rummagene, which extracts columns of genes from supplementary tables. Genes are given as human symbols even where the study used another organism, and not in the table's order.

Column: pone.0017121.s006.xlsx-RNAseq_SNP_freqs_xls-Gene
Caption: and SNP alleles are present in the RNA-seq tags approximately equally (Table 2 and **Table S3**)  RNA-seq SNP frequencies. (XLSX)  Click here for additional data file
Genes (34): ZNF627, ZNF160, ZNF223, ZNF329, ZNF559, ZNF544, ZNF792, ZNF266, ZNF626, ZNF77, ZNF135, ZNF30, ZNF577, ZNF682, ZNF221, ZNF57, ZNF557, ZNF555, ZNF675, ZNF708, ZNF132, ZNF554, ZNF331, ZNF100, ZNF772, ZNF69, ZNF274, ZNF418, ZNF677, ZNF776, ZNF14, ZNF45, ZNF613, ZNF625
